Paper: PMC9380432
Gene lists read by software from the paper's tables and supplementary files (Rummagene). Names were converted to human gene symbols, whatever the organism studied; row order is not kept.

Column: IPHB_60_2096644.nxml--Gene
Caption: using the ΔΔCT method (Zhang et al. 2018). The used primers were shown in **Table 2**  The used primers in RT-qPCRTRIM8TRIM11TRIM32TRIM33GPX1GAPDH
Genes (6): GAPDH, GPX1, TRIM11, TRIM32, TRIM33, TRIM8
